Paper: PMC13761193
Source: Rummagene, which extracts columns of genes from supplementary tables. Genes are given as human symbols even where the study used another organism, and not in the table's order.

Column: 13287_2026_5250_MOESM2_ESM.docx-2-Gene_1
Genes (13): EDNRB, DLL4, CTNNB1, ESM1, HSPA5, ERG, ICAM2, CXCR4, COL4A1, HES1, CX3CL1, CSNK2A2, ETS1

Column: 13287_2026_5250_MOESM2_ESM.docx-2-Gene_2
Genes (11): ID1, LAMC2, PFKFB3, MMP9, LAMA4, LAMB1, NRP1, LAP3, MMP2, LOXL2, NRARP

Column: 13287_2026_5250_MOESM2_ESM.docx-2-Gene_3
Genes (7): VWF, RALA, TIE1, SELP, VCAM1, SIRT2, YBX3

Column: 13287_2026_5250_MOESM2_ESM.docx-3-Tip_Cell
Genes (16): LAMA4, DLL4, ESM1, COL4A1, CXCR4, SRF, KCNE3, PLAUR, NID1, ANGPT2, TIE1, CDC42, PDGFB, EDNRB, LOXL2, NRP1

Column: 13287_2026_5250_MOESM2_ESM.docx-4-Proliferation
Genes (12): CCL2, PFKFB3, SRF, WNT5A, AMOTL2, ID1, NRARP, VEGFA, ANG, MMP9, CDC42, TGFB1

Column: 13287_2026_5250_MOESM2_ESM.docx-4-Cell_Adhesion_Junctions
Genes (17): PLAUR, TNC, ICAM2, RALA, CX3CL1, GPM6B, CD9, CTNNB1, HSPA5, LAMC2, CYTH3, CLDN11, LAP3, CDH2, CDC42, ERG, SIRT2
